Paper: PMC4430383
Gene lists read by software from the paper's tables and supplementary files (Rummagene). Names were converted to human gene symbols, whatever the organism studied; row order is not kept.

Column: pone.0125232.s010.xlsx-Table_S4-Table_S4_Single_nucleotide_variations_and_INDELs_in_the_genome_of_MCF10CA1a
Caption: lines. The cell line specific variants were called as described and are shown in **S4**  Single nucleotide variations and INDELs in the genome of MCF10CA1a.(XLSX)  Click here for additional data file
Genes (165): EPS8L3 CCPG1 LOXHD1 KIAA0825 TMED2 PCSK5 TP53BP2 ABHD14B OR4E2 DMPK SPTBN4 ZCWPW1 SACK1H BTAF1 PRR30 ANK1 SALL1 DRC5 CSMD1 PHKA2 ABTB3 ZNF85 MKI67 PLS1 DUOX1 TSHZ3 XPNPEP3 SNX25 ZNF567 CSF1R SH3PXD2A BNC2 CCDC144A CALN1 PPP3CC EFCAB12 FANCM TCF4 FLG2 EEA1 IL13RA2 USP43 LIPF DOCK11 PIK3CA CPNE7 NYAP2 GOT1L1 FAM149A MYF5 ZNF81 MAP1LC3B2 HRAS VCF2 SEC13 MAGEA8 ANKRA2 GNL2 SKOR1 GPR149 CLEC4D EHMT1 CDK11A EIF4ENIF1 TSPYL1 ZNF583 FSCN2 FTL MTUS2 GDPD1 VPS13C SBF1 UBXN1 CDYL KIF13A HMCN2 ATXN2 BCLAF3 PCDHB3 CAMKMT NBPF3 ANXA9 XPO4 SEPTIN6 BEND2 MME PTPRJ LAMA1 ZNRF3 TRMT61B PCSK4 PTPRM WDR25 TYMP PGR ST7 MUC2 CLCA1 FBN2 STK10 HBD OBSCN HAUS5 PGA5 ANKRD27 SYT4 SPATA31E1 STAU2 KALRN GPRC5B MT-ND5 FHOD3 KCNH2 SPHK2 CDK15 ZNF729 TRANK1 DHTKD1 MYOM1 GP2 USP17L10 TNFSF8 ENTREP1 SHANK3 ATP9B ZNF385D IRAK4 PRDM13 GNRH1 TCHH IRS4 RAPH1 CTSV TRO FBXO8 RIGI ZFHX4 HIVEP3 APP FARP1 OR5M9 FHAD1 PEAK3 EFCC1 PSENEN ZNF816 OR4C11 MROH1 TBC1D3F ARFGEF1 RAB21 STPG3 RPP30 DRD2 RSPH1 MT-ND4L PRKN CDH12 AVP BAHCC1 SMAD6 APAF1 PCSK6 KRT16 PCDHA3

Column: pone.0125232.s011.xlsx-Table_S5-Table_S5_Single_nucleotide_variations_and_INDELs_in_the_genome_of_MCF10A
Caption: cell line specific variants were called as described and are shown in S4 and **S5**  Single nucleotide variations and INDELs in the genome of MCF10A.(XLSX)  Click here for additional data file
Genes (80): CLCNKB OR2L5 ADGRB3 ITPR3 RPS6KA2 LOXHD1 NLRP4 NOD1 TMEM181 ALG13 HOXA1 COL12A1 EML4 ADCY4 ZGPAT GREB1 COBL TRPS1 LRRC7 PCDHGA1 RET DHX29 ASCC2 ASXL2 MAP2 USP40 CDK15 GRIA1 BRD2 SIGLEC7 EP300 RGS22 FAF2 OTOF RUSC1 PM20D1 CPXM2 RBM10 ADGRF5 LTBP1 POLL ENPP3 CLEC4F USP34 SEMA6B NUTM2F CREBBP AGAP1 PTPRT CAMK1 NISCH ALMS1 RSRC1 RTN4 TMEFF2 GPC1 SH3BP4 SCN2A HLA-C VPS13D HIVEP2 MYRF TTN LRP1B MS4A12 TBC1D32 PRRC2A APBA1 SRCIN1 ANO7 MXRA5 MT-ND5 BHLHE22 AGMO SYNM ABCC8 TAX1BP3 BRAT1 UNC5D TMEM132D
